Paper: PMC9881910
Source: Rummagene, which extracts columns of genes from supplementary tables. Genes are given as human symbols even where the study used another organism, and not in the table's order.

Column: media-2.xlsx-Supplementary_Table_1-Supplementary_Table_1_Functional_CpG-gene_pairs_in_antigen-activated_T_cells
Caption: the differentially methylated CpGs were functionally associated with the expression of 748 protein-coding genes (**Supplementary Table 1**)
Genes (739): PEX26, ADAM19, SCFD2, SLC6A6, GHITM, SSH2, CD247, JARID2, MAP2K3, ANP32B, NTRK1, GFOD1, GOLPH3, RIN3, NEDD9, CSF2, IGF2BP3, PRDM2, SMPD3, ANKRD55, GPR87, SLC41A2, RNF121, EVI5, CD274, DOCK10, KIF3A, RFT1, HDC, WDR43, AGO2, BCL2A1, RCAN1, MAML1, ATP8A1, MAPKAPK3, NR4A3, ATOSA, MORC2, B4GALT5, UBALD2, CRYGN, F5, RASGRP2, MAP4K5, LCP1, PLEKHO1, TAP1, GSG1, MGAT5, DAPP1, RRM2, CRTC3, LSP1, PKM, PIP5K1A, RAB8B, HSD11B1, RLF, CD200, RGS12, MCCC2, FBXO9, PITPNB, LAMB3, IL1R2, FUT8, ITPR2, TBC1D5, COPG2, DENND5A, GSTM1, CYTH3, IL4R, ADAT2, RUNX1, PRKCI, RASSF3, KSR1, ATF3, PDHX, NFE2L3, ATXN1, FRMD4B, LONP1, PIP5K1B, SAMD4A, RASA2, TAF4B, MED12L, ECSCR, MAML3, TTC7A, SUSD4, TRIO, PMF1-BGLAP, SOAT1, SRP68, GAPDH, OXNAD1, PPP6R3, ENSA, RTN4, SBF2, TET2, HDDC3, KBTBD8, RHOH, CD82, CEP128, TRAF1, BATF, ST8SIA6, MED1, ZNF714, ZBTB7B, SRBD1, RPTOR, ZNF641, CD44, LTN1, PPCDC, ADTRP, GMDS, FAM53B, ASH1L, GPR55, CTNNBL1, FAM178B, EIF2D, UST, SERINC5, LZTFL1, PHACTR2, HIPK2, DHTKD1, PPAN, DNAJC6, ITGA2, TOM1L2, TMIGD2, FYCO1, NIN, PLAT, FARP1, IL21R, USP44, SPATS2L, ARID5B, NFATC2, STRBP, SLIT3, SCML4, GAN, TNFSF14, NT5C3B, FNBP1, WWP1, CSNK1G1, TMC8, FILIP1L, FKBP5, NUP153, PPP1R16B, LIMD2, CTIF, ZNF704, MYO1D, MIS18BP1, PTEN, GAS2, OGDH, KIF13B, SYTL2, NDUFV2, COG6, ESAM, VAV3, ECE1, JMY, CTLA4, PUM1, SAMD8, NOL4L, EEIG1, TCEA1, RAB7A, POU2AF1, CLIC3, MTMR10, GSTM2, NAPSA, XYLT1, PIK3R1, KAT6A, OPRM1, TGFBR3, PLXNC1, MROH1, APOBEC2, KATNAL1, TNFRSF9, PFN1, CBR3, PPTC7, LIME1, CD248, NID1, EVL, ARSB, KLHDC1, CDK6, TIAM1, FRA10AC1, ZACN, CXCR5, PTPN1, ELK3, SPIN1, RBM19, OTUD7A, SH3PXD2A, GLS, CCND3, INPP4B, TMEM156, SLC35E4, ZCCHC24, ANXA9, FGD3, SLCO3A1, BCL11A, DYRK3, ZC3H12D, LDLRAD4, BIN3, CREBBP, ST8SIA4, SEC14L2, LYST, STAT3, SLC9A9, ZBTB17, MZB1, SPRED2, NME7, LDHC, PIGV, SAMSN1, ZNRF1, NCOA7, PUS10, COPB1, AMPD3, P2RY14, RBMS3, CPM, GPN1, HECA, NUP160, SLFN5, ATP6V1B2, CPOX, XXYLT1, PLLP, CCND2, SZRD1, SLC35F2, ERAP2, RAD51B, NAPRT, LRP6, EOMES, ELAVL1, IL18RAP, SLC43A3, RBMS1, ELMO1, DOCK9, FHL2, TJP2, SH2D2A, SLC39A8, CCDC6, DUSP2, CASP10, SETBP1, LDLRAD3, ARPP19, ZNF292, IL2RB, SPECC1L, NAPG, FCGRT, STAU1, IPCEF1, DCPS, REL, OTULIN, DOCK2, PPAN-P2RY11, GNA15, UBTD2, TNRC6B, SACM1L, ZMIZ1, TMEM67, CCR9, EFCAB14, CD72, PLCL1, PMF1, LDLR, RBPJ, LAPTM5, RCOR3, LBH, HHLA2, PARP8, ATG16L1, TBC1D10A, AMZ1, TRIM61, SYTL3, PRDX5, FOXO3, TMEM169, MYO1E, APPL2, ATXN7L1, ACAT1, YPEL4, UTRN, ABCC4, THNSL2, SLC11A2, LDLRAP1, RAP1GDS1, BTAF1, BCKDK, SNX9, PARD3, CD38, SLC25A46, TBC1D31, GLB1, PEAK1, ANGPTL4, ACSS1, FBXO7, CD244, BRPF3, ZNF267, HLA-A, PTP4A2, CASS4, HBS1L, ZHX1, SORL1, MYH10, CEP83, KIAA1217, HIVEP3, MBTPS1, HLA-DRB1, RSPH3, IL6R, PREX1, GGA1, OASL, PIK3AP1, CAMK2D, CD226, AGFG2, EXOC2, ZFP36, TRMT112, MAP2K4, DAZL, PTPRN2, PIK3R5, PSMB9, IL2RA, HNRNPC, AGK, DHX15, IGF1R, ZBED2, DGKA, NOP58, PI4KA, TMEM127, GADD45B, GTF2B, KPNA6, ZNF337, IQGAP2, TAGLN3, ANKRD33B, MAD1L1, GTF2E2, NCF4, KCMF1, PTPRE, RAB38, TPCN1, ATF6, SUPT3H, LRRC8D, POLK, SP140, FAT1, SERP1, AXIN2, SLC22A23, RORA, PSMA6, CDK14, COLEC11, ACOT7, FBF1, SKIDA1, UBASH3B, C12orf76, ZBTB18, HDAC7, INTS8, SLC35G2, SLC28A3, NRP1, PRDM1, BMAL2, NAMPT, POT1, PLAGL2, SAT2, LPIN2, RNF215, PPFIBP2, NXPE3, NAA25, RFX7, TRAF7, RRAS2, PARP14, TYW3, GRAP2, HLCS, UMODL1, CFDP1, PEX2, JOSD1, NFKB1, RUNX2, MAN1C1, GALNT2, BCAT1, C19orf12, SUSD6, SLC35D4, OSBPL3, ZNF827, NSMCE1, KLHL2, TCF7, MYOF, CCM2, PFKP, CNST, SLC26A4, PTPN14, NAP1L1, MAML2, TMEM14B, BCL2, CAB39, RHOBTB3, SREBF1, ETV6, CPNE8, RYBP, DRC2, FHIT, MCC, SPOCK2, SLC16A5, LRRFIP1, B3GNT5, PDS5B, CMSS1, UGCG, RIPK2, TMEM217, JAK1, CDKAL1, APBA2, USP12, XRCC5, STAT4, FLI1, NEBL, RPA1, SGK3, WDR70, CNKSR3, SLC12A7, ZDHHC14, NDUFB8, FIRRM, TRAF2, MTMR4, LRCH1, HFE, TNFRSF13C, GNAQ, NHSL1, IGFBP4, SIGLEC15, MBD2, PRKDC, DYM, SGK1, FYTTD1, ARHGAP32, CORO1C, PITPNM2, ITPR1, TTC19, DISC1, CRLF3, CTDSPL, PINX1, RNF145, TMC6, GDI2, ATP10A, TET3, TNFRSF1B, GNG7, WDR75, ALDH1A2, ST3GAL1, CAMSAP1, WDR25, DUSP5, STK24, PCYT1A, IFNGR2, PHLDA1, TAF1B, FAM117A, GALM, SERTAD2, IL1R1, GCNT1, KCNQ5, HPCAL1, DNAJC18, HECW2, CDC25B, UBE2R2, INPP4A, ITGA6, PTP4A3, RNLS, TENM2, SH3BP5, PRKAG2, CSGALNACT1, BCL11B, STX6, VPS13B, KIF3B, TTC28, GPR68, LRRC8B, SECTM1, TNF, CLEC16A, IRF8, SELPLG, FBXW11, MICAL2, COA1, SCNN1A, BHLHE40, SLC1A5, LIMD1, PIK3CD, MAN2A1, BAG4, CHST15, LFNG, DCAKD, GPX4, ST7, EIF3H, GAS7, AOAH, C10orf105, EXOC4, STARD7, CHMP7, WDR1, VMP1, LTBP3, CAMK4, RNF19A, PACS2, TULP4, FOXP1, FGR, RPH3AL, PSMD1, CHST11, TNIP1, DENND1A, ZCCHC7, CDC123, PITPNC1, SFXN1, CAST, ARHGEF12, ELOVL6, ULK1, IKZF4, TTF2, IL32, NEK7, TRAPPC9, SNX18, SGSM3, TIMMDC1, STRIP2, ME3, MALT1, SLC7A6, AEBP2, LYRM1, HIP1, CD58, ATP10D, ST6GALNAC1, CCL5, RILPL1, RABL6, SIAH2, SKAP1, DLEC1, ANK1, NUP133, PAM, BCL2L1, LIPC, ALG9, PRR5L, RCC1, NSMCE2, RGS3, MYO1G, ZNF215, TAF1D, ST6GALNAC4, UBE2F, ATP2B4, VPS13D, SLA, MOB3B, RPA3, SV2C, LRP12, SMG6, ATP8B4, KCTD2, PIK3CG, SBK1, SLC12A8, CAPN7, EHD1, LPP, CCDC57, RRP12, BZW2, MAPK6, RAB13, ANKRD44, GZMB, PEX13, TREM1, DUSP16, NREP, C16orf54, PXN, SH3RF1, TPRG1, MRPS28, AIM2, NBAS, HEATR5A, IL23R, SARDH, PLXDC1, TRERF1, CARNS1, TESPA1, SH2D4A, LAMP3, CYTIP, NDUFB5, GSAP, HEMK1, MCU, TNFRSF10B, RUFY3, ZBTB32, EIF2A, BTN3A2, C22orf15, AHRR, DRC10, MRPL32, NR3C2, AUTS2, GNG2, ITGAM, CHSY1, EYA3, SSBP2, TSTD1, KLF12, HLA-DPA1, CASP7, ERCC6L2, CREM, CISH, CRYZ, TSPAN5, HDAC4, ITPKB

Column: media-2.xlsx-Supplementary_Table_3-Supplementary_Table_3_Functional_CpG-gene_pairs_of_distal_enhancers_in_food_allergy
Caption: the differentially methylated CpGs were functionally associated with the expression of 748 protein-coding genes (**Supplementary Table 1**)
Genes (115): MAP3K20, CDC42BPA, SYNPO, SLC4A11, SMAD3, ZNF639, PHTF1, CDRT15, DOCK6, SNAPC5, PRKCZ, CAT, NDUFA10, ALDH2, SREBF1, SLC75A1, THAP12, PLEKHG2, TMEM74B, VANGL2, LYL1, RAB6B, NUP210, JPH2, UBE3B, C19orf44, GORASP1, ELMO1, LPIN2, MACO1, FCER2, CRYBG2, EML6, GRID2IP, MORN1, SCN8A, ARPIN, CARD19, PPP1R35, TNFRSF11A, NQO2, FGFR4, FGFR1OP2, SDE2, PIK3C2B, FAM20C, WASF3, ABI2, MALT1, FRYL, ARK2C, MUC6, AGAP1, PCGF3, RAD52, CPVL, TMEM50A, ENDOV, SH3BP2, SUSD1, ZC3H18, STX16, PABPC1L, ATL2, CFAP43, RNF149, JAM2, CFAP74, CASP3, RBAK-RBAKDN, MDGA1, COL18A1, BCAS1, SPACDR, EPDR1, CD244, P3H2, CEP83, HACL1, ADAT2, RHOBTB1, PSTPIP1, TSPAN17, MSL1, TTC32, PCOLCE, SYCP2, TIAM2, INTS10, KSR1, FLT1, GBP6, LDLR, GFI1, NBPF3, CNOT6, RPL4, ACVR1C, BET1L, MUC5B, COMMD3, PRR36, VARS2, DTNB, EMC1, GAA, ERMN, GCKR, COMMD3-BMI1, CHCHD7, GNAS, CLU, FAM110B, FAM114A1, MAGI3
